Paper: PMC5838017
Gene lists read by software from the paper's tables and supplementary files (Rummagene). Names were converted to human gene symbols, whatever the organism studied; row order is not kept.

Column: DataSheet1.XLSX-B_Novel_candidate_iDMRs-Associated_gene_name
Caption: at least 0.95 and a minimum depth of 10 reads per CpG site (Dataset **S1A**)  Information about the novel candidate imprinted DMRs. Seven spreadsheets: (A) List of the 39 BS-Seq methylomes used to extract the AMR records; (B) List of the new candidate iDMR reported in this study; (C) List of known constitutive imprinted DMRs (Okae et al., 2014) used to set the investigative inclusion criterion of ≥16 overlapping AMR records in each candidate iDMR; (D) Information about the primers, MSRE-PCR triplex assays, and SNPs used to determine the parent-of-origin of the 5mCpG imprints in the PARD6G-AS1, PWWP2AP1, and GCSAML candidate iDMRs; (E) List of 90 GEO entries for 450 K methylation arrays from healthy; preeclampsia; and trisomy 13 (Patau syndrome), 18 (Edwards syndrome) and 21 (Down syndrome) placentas and list of BS-Seq methylomes from healthy (n = 3) placentas; (F) List of BS-Seq methylomes from hematopoietic cancers from the BLUEPRINT project (Adams et al., 2012); (G) Roadmap Epigenomics samples; (H) Reference set of iDMRs used in the hierarchical clustering analysis of histone modification enrichment  Click here for additional data file
Genes (78): ANKRD30BL ANXA2R BAHCC1 BLCAP CASZ1 CCDC17 CERS1 CFAP44 DIP2C DIRAS3 DISP3 DND1 EBF3 ENPP6 FAM171A2 GABRD GCSAML GET1 GLB1L GNAS HMG20B HOOK2 IGF2 IGF2BP1 IGSF9B INPP5F IQSEC3 JAKMIP1 KCNK15 KCNQ1 KIF26B KLHDC7B KLHL35 KRABD1 L3MBTL1 LAMA1 LHPP LMF1 LMTK1 LMTK3 MAST1 MCTS2 MEX3A MGRN1 MOBP MTUS2 MYBPC2 NDN NFATC1 NOX5 NPAS3 NR2F1 OPCML PARD6G PEG3 PF4 PKP3 PMF1 POMC PRMT2 PRR23C PRR5 PSMA8 PTCHD3 RIMBP2 SDHAF1 SEMA3B SLC5A1 SNRPN SNU13 SNURF SPMAP1 TEKT4 TRABD2B ZFTA ZNF331 ZNF536 ZNF714

Column: DataSheet1.XLSX-C_Known_imprinted_DMRs-Unnamed_3
Genes (26): BLCAP DIRAS3 FAM50B GET1 GNAS GRB10 HTR5A IGF2 IGF2R INPP5F KCNQ1 L3MBTL1 MCTS2 MEST NDN PEG10 PEG3 PLAGL1 RB1 SNRPN SNU13 SNURF TRAPPC9 ZC3H12C ZNF331 ZNF597

Column: DataSheet1.XLSX-H_iDMRs_reference_set-Gene
Genes (7): GRB10 INPP5F KCNQ1 MAGEL2 MEST NDN ZNF331

Column: DataSheet2.XLSX-F_Heatmap_of_top_SNPs-Unnamed_0; DataSheet2.XLSX-G_ASE_top_biallelic_SNPs-Gene
Caption: from 51 primary tissues in RNA-Seq experiments (8,555 samples from 570 postmortem donors) (Dataset **S2A**)  Overall evidence of allele-specific expression (ASE) from RNA-Seq experiments. Six spreadsheets: (A) Information about the 8,555 RNA-Seq experiments in 51 tissues from the GTEx project (release V7; n = 9,931 RNA-Seq entries extracted with the dbGaP run selector tool), used as a secondary source; (B) Sorting and classification of 40 known imprinted genes (Babak et al., 2015; Baran et al., 2015) by the patterns of ASE across informative SNPs using the GTEx data and classification criteria described in the present study; (C) Information about the 2,164 RNA-Seq experiments in 25 tissues used as the primary source. Jointly, the sets of RNA-Seq experiments listed in (A,C) represent an atlas of 52 tissues; (D) Sorting and classification of the genes located up to 2.3Mb in either direction from the PARD6G-AS1, PWWP2AP1, and GCSAML genes by the patterns of ASE across informative SNPs using the GTEx data; (E) Allele-specific expression of ZNF124 yielding at least 10 reads per SNP in primary RNA-Seq experiments from lung tissue; (F) List of the top lead SNPs (MAF > 0.1) selected from the results in (D) and heatmap of the distribution of the informative RNA-Seq experiments yielding at least 20 reads per SNP; (G) Evidence of biallelic expression across the lead SNPs listed in (F); (H) Effective gene coverage according to the GTEx expression analysis  Click here for additional data file
Genes (16): ADNP2 AHCTF1 CNST CTDP1 HSBP1L1 NDFIP2 RBFA RBM26 SCCPDH SH3BP5L SLC66A2 SMYD3 SPRY2 TFB2M ZNF496 ZNF692

Column: DataSheet2.XLSX-H_Effective_gene_coverage-Unnamed_13
Genes (60): AHCTF1 CNST GCSAML KIF26B LYPD8 NLRP3 OR11L1 OR13G1 OR14A16 OR14A2 OR14C36 OR14I1 OR1C1 OR2AJ1 OR2AK2 OR2B11 OR2C3 OR2G2 OR2G3 OR2G6 OR2L13 OR2L2 OR2L3 OR2L5 OR2L8 OR2M2 OR2M3 OR2M4 OR2M5 OR2M7 OR2T1 OR2T10 OR2T11 OR2T12 OR2T2 OR2T27 OR2T29 OR2T3 OR2T33 OR2T34 OR2T35 OR2T4 OR2T5 OR2T6 OR2T8 OR2W3 OR6F1 PGBD2 SCCPDH SH3BP5L SMYD3 TFB2M TRIM58 ZNF124 ZNF496 ZNF669 ZNF670 ZNF672 ZNF692 ZNF695
